Paper: PMC10115855
Gene lists read by software from the paper's tables and supplementary files (Rummagene). Names were converted to human gene symbols, whatever the organism studied; row order is not kept.

Column: 41698_2023_375_MOESM4_ESM.csv--fold1
Caption: With no pre-filtering of genes, differential gene expression (DE) analysis using limma**2**  Supplementary File 2
Genes (58): ALDH3B1 ANXA9 ARRDC1 BCL2L1 BMP4 C19orf33 CCDC85A CD151 CITED2 CLDN3 CPPED1 CTSA CUEDC1 CXXC5 DDAH2 DYNLT3 ENC1 ENPP5 ERBB3 GFUS GRAMD2B GULP1 HRCT1 INHBB KLHDC7A KLK6 KRT8 KRT80 LY6E MET MYADM ORMDL3 PADI1 PCDH1 PCSK1N PDXK PINK1 PLEKHM1 PLXNA3 PPDPF PRSS23 PTPRR PTTG1IP RAB17 RALGPS2 RASA1 RASSF7 RGS7 SFTA2 SLC44A2 ST3GAL1 TIMP2 TMEM106B TMEM139 UTRN WFS1 YPEL3 ZHX2

Column: 41698_2023_375_MOESM4_ESM.csv--fold2
Caption: With no pre-filtering of genes, differential gene expression (DE) analysis using limma**2**  Supplementary File 2
Genes (40): ALDH3B1 ANXA9 ASAP2 BCL2L1 CALB2 CD151 CPPED1 CRIM1 CTSA CUEDC1 DISP2 EPS8 ERBB3 GPRC5A GULP1 ITGA3 KRT8 LIPH MET MLPH MSLN MYADM PADI1 PCDH1 PHACTR3 PINK1 PLEC PLEKHM1 PTTG1IP RAB11FIP1 RASA1 RASSF7 SLC12A7 SLC2A1 ST3GAL1 SVIP TCN1 TGFBR2 TIMP2 TMEM139

Column: 41698_2023_375_MOESM4_ESM.csv--fold3
Caption: With no pre-filtering of genes, differential gene expression (DE) analysis using limma**2**  Supplementary File 2
Genes (73): ABCC3 ACSF2 ALDH3B1 ANXA9 ARRDC1 ASAP2 BCL2L1 C19orf33 C1orf226 CALB2 CAMK2N1 CCDC9B CD55 CLDN3 CLIC5 CPPED1 CTSA CUEDC1 DGAT1 EPS8 EPS8L1 ERBB3 ERP27 EZR FAM111A GALNT10 GPRC5A H1-2 H2BC5 HSPG2 INHBB KRT8 LIPH LMCD1 MET NAPRT NEK7 NHSL3 PDXK PHACTR3 PINK1 PLAAT2 PLAAT3 PLEC PLEKHM1 PLSCR4 PLXNA3 PPL PPP1R14D PTTG1IP RAB11FIP1 RASSF7 RHOU SFTA2 SLC10A3 SLC20A2 SLC2A1 SLC30A1 SLC35F3 SLC40A1 SLC44A2 SQSTM1 ST3GAL1 TIAM2 TIMP2 TMEM106B TMEM139 TOB1 TUFT1 WFS1 WNT11 YPEL3 ZHX2

Column: 41698_2023_375_MOESM4_ESM.csv--fold4
Caption: With no pre-filtering of genes, differential gene expression (DE) analysis using limma**2**  Supplementary File 2
Genes (42): ANXA9 ATP9A BCL2L1 BMPR2 CAMK2N1 CCDC85A CLIC5 CPEB4 CST3 CTSA CUEDC1 CXCR4 CXXC5 DDAH2 DYNLT3 EEIG1 EPS8L1 ERBB3 GALNT10 GOLT1A ITGB5 KRT8 LMCD1 ORMDL3 PADI1 PIP PLEKHM1 PLSCR4 PLXNA3 RASSF7 RHOU RORA RRAGB SFTA2 SLC30A1 SLC40A1 ST3GAL1 SVIP TCTA TMEM139 TRPS1 WFS1

Column: 41698_2023_375_MOESM4_ESM.csv--fold5
Caption: With no pre-filtering of genes, differential gene expression (DE) analysis using limma**2**  Supplementary File 2
Genes (28): ANXA9 BCL2L1 BMP4 CALB2 CAPN8 CUEDC1 ENPP5 GALNT10 GLB1L2 H1-2 H2AC6 H3C10 H4C8 ITGB5 KRT8 MSX2 NDP PCDH1 PHACTR3 PLEC PRR15 PTTG1IP SLITRK6 ST3GAL1 SVIP WFS1 WNT11 WWC3

Column: 41698_2023_375_MOESM3_ESM.csv--fold1
Caption: expressed genes from each method, for each fold can be found in Supplementary Files **1**  Supplementary File 1
Genes (59): ADAT2 ALX1 APOC1 ATP1B3 BEGAIN C1QBP C1orf74 C9orf72 C9orf85 CCNB1IP1 CCND2 CDC7 CDCA7 CDIN1 CHD1L CLYBL CSTA DPH5 DRC9 DSG3 FASTKD1 FAT2 FKBP14 IQCB1 KBTBD6 KRT14 KRT5 KRT6A LONRF1 LRRC8C MMP10 NPM3 OXCT1 PACC1 PLTP PSAT1 PTGFRN PTPDC1 QSOX2 RANGRF RASIP1 RFX5 RGS16 RIOK1 SALL4 SDHAF3 SERPINF1 SLC27A5 SOCS2 SSX2IP STOML2 TFB1M TP63 TPST2 TUBE1 USP31 WDFY2 WDR3 ZNF750

Column: 41698_2023_375_MOESM3_ESM.csv--fold2
Caption: expressed genes from each method, for each fold can be found in Supplementary Files **1**  Supplementary File 1
Genes (32): ADAT2 AMTN ATP1B3 CDIN1 CHD1L DZIP1 FASTKD1 FAT2 FKBP14 GLDC GSTP1 IPO5 KRT5 LIN28A MMP10 MYH10 NPM3 OXCT1 PABPC4L PSAT1 PUM3 RANGRF SALL4 SERPINF1 SLFN11 SOCS2 TET1 TPST2 USP31 WDFY2 WNT4 ZNF750

Column: 41698_2023_375_MOESM3_ESM.csv--fold3
Caption: expressed genes from each method, for each fold can be found in Supplementary Files **1**  Supplementary File 1
Genes (58): ADAT2 AGL ALX1 ARG2 ATG4C ATP1B3 BEGAIN BLMH BSG BTAF1 C1QBP C9orf85 CCDC28B CCDC8 CCNB1IP1 CCND2 CDC7 CDCA7 CDIN1 CHD1L COQ3 CSRP2 DRC9 DZIP1 FKBP14 FSD1 GLMN HAUS1 HOXD10 ITGB3BP KRT5 LRRC8C LY6K ME2 MMP10 NPM3 PCOLCE2 PDSS1 PSAT1 PSRC1 PUM3 QSOX2 RANGRF RFLNB RGS16 RIOK1 SACS SALL4 SDHAF3 SERPINF1 SIKE1 SLFN11 SOCS2 STOML2 TAF5 TFB1M WDFY2 WDR3

Column: 41698_2023_375_MOESM3_ESM.csv--fold4
Caption: expressed genes from each method, for each fold can be found in Supplementary Files **1**  Supplementary File 1
Genes (61): ADAT2 AGL AIM2 ALX1 APOC1 ATP1B3 BCAS2 BSG C1QBP C9orf85 CCNB1IP1 CCND2 CDC7 CDCA7 CDIN1 CHCHD10 CHD1L CLYBL DPH5 ESD FASTKD1 FKBP14 GLMN GSTP1 HAUS1 IFI30 IPO5 ITGB3BP LRRC8C LY6K ME2 MMP10 MYH10 NOC3L NPM3 PNP POGLUT2 POLR3G PPAT PSAT1 PSRC1 QSOX2 RANGRF RIOK1 SALL4 SDHAF3 SERPINF1 SIKE1 SLC4A7 SLFN11 STOML2 TAF4B TAF5 TFB1M TGDS TPST2 TTF2 TUBE1 VRK1 WDFY2 WDR3

Column: 41698_2023_375_MOESM3_ESM.csv--fold5
Caption: expressed genes from each method, for each fold can be found in Supplementary Files **1**  Supplementary File 1
Genes (34): AIM2 ALX1 BSG C9orf72 C9orf85 CCNB1IP1 CCND2 CDCA7 CDIN1 CLYBL DRAM2 GBP6 HOXD10 HYCC1 KRT5 LONRF1 LY6K ME2 MMP10 POU5F1 PSAT1 RAB38 REG1A SDHAF3 SERPINF1 SLFN11 SOCS2 SPINK13 TAF4B TCF4 TNF TPST2 USP31 ZNF750

Column: 41698_2023_Article_375.nxml--HGNC_gene_symbol
Caption: of connectivity seeds, and the genes included in the signature are listed in Table **1**  Genes included in CisSigADAT2ATP1B3CDIN1C1QBPCDC7CDCA7FKBP14KRT5LRRC8CLY6KMMP10NPM3PSAT1RIOK1SLFN11STOML2USP31WDR3ZNF750
Genes (19): ADAT2 ATP1B3 C1QBP CDC7 CDCA7 CDIN1 FKBP14 KRT5 LRRC8C LY6K MMP10 NPM3 PSAT1 RIOK1 SLFN11 STOML2 USP31 WDR3 ZNF750
